Paper: PMC6944434
Source: Rummagene, which extracts columns of genes from supplementary tables. Genes are given as human symbols even where the study used another organism, and not in the table's order.

Column: v1.xml-Table_1-Gene
Genes (13): BLM BRCA1 BRCA2 CCNB2 DDB2 DDIT3 DHH FEN1 GADD45A GLI1 H3-3B IHH SHH
